Source: Rummagene, which extracts columns of genes from supplementary tables. Genes are given as human symbols even where the study used another organism, and not in the table's order.

Genes (6): TYROBP, JUNB, CXCR4, NFYA, PRDX1, YWHAB
Column: 13058_2019_Article_1166.nxml--Mean_intensity
Caption: increased (p = 0.017 and p = 0.0001 respectively) compared to normal PBMCs (Fig. **2**)  Mean intensity of JUNB, CXCR4, TYROBP, PRDX1, NFYA, and YWHAB in breast cancer cell lines, PBMCs, and CTCsJUNBCXCR4TYROBPPRDX1NFYAYWHAB

Paper: PMC6676640
